Source: Rummagene, which extracts columns of genes from supplementary tables. Genes are given as human symbols even where the study used another organism, and not in the table's order.

Genes (12): CDH1, DDX41, IFI16, IFNAR1, IFNAR2, IFNB1, IRF3, IRF7, IRF9, LRRFIP1, STING1, ZBP1
Column: v1.xml-Table_2-Gene

Genes (7): CCL5, CXCL10, IFNB1, IRF3, MX1, MX2, OAS2
Column: v1.xml-Table_3-Gene

Paper: PMC7611090
